Paper: PMC8234759
Source: Rummagene, which extracts columns of genes from supplementary tables. Genes are given as human symbols even where the study used another organism, and not in the table's order.

Column: 41435_2021_Article_145.nxml--Number_of_SNPs_per_locus_in_Infinium_ImmunoArray-24_v2
Caption: genes [128], and in a later study, researchers identified a particular SNP within the IGHV**3**  Locus coverage in GWASLocusHLATRATRBIGHIGKIGL
Genes (5): IGH IGK IGL TRA TRB
